Paper: PMC7940385 (part 2 of 2)
Source: Rummagene, which extracts columns of genes from supplementary tables. Genes are given as human symbols even where the study used another organism, and not in the table's order.

Column: Table_2.XLSX-Venn_4E-Unnamed_1
Genes (257): STK38, PTPN5, RNASEL, CHMP1A, STIM2, ZSCAN21, EDNRB, EMID1, PCSK1N, IRGQ, FBXW11, ARHGEF9, CCNDBP1, COPA, NR2F1, ACSS1, OPCML, FGFR1, GLT8D1, DYNLT3, PIK3CA, CCN1, ALDH1B1, ABHD4, GPR85, EPHA5, GABARAP, MAGEH1, MMD2, FAT1, GPM6A, DHX57, UBN1, FGFR3, NTRK2, GRINA, GLUD1, ATF5, C12orf57, FXYD6, ZNF319, KIF1A, FUNDC1, ACAA2, PLXNB1, KLHL24, PTPRO, UROS, MYL6B, JPH4, SNX16, BFAR, GYG1, SH3GL2, BAZ2B, ARL6IP1, LRRTM1, NNAT, R3HDM2, KIAA1217, DIDO1, TTYH3, BPHL, HCFC1R1, SHD, SFRP1, NLGN2, UBE2W, ATP2C1, MASP1, ACADL, LRRC4C, NOVA1, PRDM8, YPEL5, SPTLC1, QKI, SLC38A3, ING4, NDRG2, MRAS, ENPP5, VANGL2, ANKRD16, PITPNC1, SEC11C, POU3F3, IFNAR2, TSPAN12, TTYH1, ZSWIM6, GABBR1, DPYSL3, LRRC8A, PDE1B, HIVEP2, FRY, CAMK2G, RBM5, BLVRA, LEMD2, RABEP1, RAB22A, CHL1, CHURC1, LRRN1, THTPA, ZFYVE1, REEP5, RNF38, SNCAIP, FZD9, KLHL5, PCMTD2, GPRASP1, CST3, PDHA1, GRB2, ARFGAP1, SDF2, RAD17, ACADSB, FBXL3, DOK5, GDPD1, PPP1R1A, SAMD14, TCP11L2, DLL1, GPM6B, TMEM39B, NF1, EPHA4, HOPX, TEF, KDELR2, B4GALT2, CDC37L1, RBMX, IGFBP5, NHSL1, SCAMP5, ASRGL1, ATP11B, COPE, KCNMB4, ATP1B2, STX7, ABCD2, GOLGB1, DPP8, MORN2, GPC4, POLB, ATP6V0E2, KBTBD2, GRIA2, CTTNBP2, GRTP1, B2M, SBK1, MAFB, GBA2, SDCBP, CHD3, CTSF, SAMD4B, WSB2, TSPAN7, NDN, SRC, NRXN1, SOX2, EOMES, YIPF1, GNS, B9D1, CLDN12, DDAH1, ACBD5, RAB5C, MFAP3, QDPR, YIPF5, SCYL2, MEGF10, LRP1, PPIC, IGBP1, NRN1, CDON, TOMM34, OGA, RAB8B, UBE4A, HDDC3, CACNG7, PPP2R2B, SCPEP1, ALDH2, UGDH, IER3IP1, LONP2, LGMN, CDO1, FOXO4, GRB10, TIMP2, NDUFA1, TXN, FBXO28, PLEKHB2, SYT11, ZNF445, TNFRSF19, LIX1L, MT3, SOX6, SLC31A1, ASTN1, RNF182, ARF5, APOE, PIGT, PRMT2, NLGN1, ZCCHC18, SRGAP3, GAS7, CADM4, PCCB, MAGED2, NKTR, TLE1, CYP39A1, DMXL2, LIMCH1, MT-ND4, NSG2, SEZ6L, ITM2B, RBM18, FECH, FBXO44, AP3S2, SMURF1, AFTPH, ATP5MK, PPT1, RRAGD, RASL10B, CDK5R1, MYL9, GDAP1L1, ADD2, CSPG5, RLBP1

Column: Table_2.XLSX-Venn_4E-Unnamed_2
Genes (995): DDX10, SCARB1, FAM181B, ZNRF2, ZBTB16, TIMP1, BTG1, EFHD2, CHEK1, LARP1B, RHOBTB1, ONECUT2, SUCLG2, SMYD2, HMGN5, RNF31, LLPH, PIR, NUP133, MTBP, PITPNM2, ADAMTS16, EARS2, RRP1B, PHB2, ZSCAN20, IFRD2, RGL2, DGKZ, NBL1, AGFG2, DIRAS2, RCL1, LRRC73, PALM, ADM, THOP1, ADAMTS14, FLOT2, UCK2, UBTD1, H1-5, RRP36, LBR, UACA, RANGAP1, OTX2, CCND3, KCNN3, EFNA1, WRNIP1, GEMIN5, CDCA8, TFAP4, CERS2, GLRX5, PARP1, TBC1D31, KDR, FDFT1, PPAT, SHISA2, GAS6, EN2, CERS4, SDHAF1, PDCD4, SH3BP1, CACYBP, CCBE1, SMCO4, RGS10, CDCA7, RIMKLB, CXCL10, JADE2, PES1, GLRX3, CORO2B, PMM1, NUFIP1, AKAP6, OTULIN, CETN3, IPO5, MDC1, MYDGF, VRK1, GALNT18, MAPK12, DNAJC9, SCO1, CAMKV, CDC7, NPR1, SMIM20, FOXO6, MDN1, CNBP, PIDD1, CLUH, RRP8, TRAIP, UQCC2, WDR74, HACL2, VDAC2, VASH1, HMGCR, CAD, IGSF21, FAM111A, ZCWPW1, LMNB2, ADCY8, PIM3, PTCD3, BZW2, CERS5, COL5A3, MAIP1, TROAP, SH2B2, UBA2, ELAVL1, TTLL12, ATP5IF1, POLR1B, HPCAL1, BTF3, NR2F2, PSMD3, U2AF1, PCOLCE, CCNE1, PLCL2, MAST4, GPAT4, SMARCD2, EEF1D, ING2, SIPA1, HAUS4, MACROH2A2, CDV3, TTC7A, SLCO4A1, NOL11, AK2, KLC3, DNAH14, FGR, SLC33A2, LRRC32, SRSF7, TAF1D, AXIN2, DRP2, FANCD2, RPS15A, RNASEH2A, CSDC2, PUS7, IER3, FKBP5, PCMT1, ADGRV1, AATF, DPF1, NRGN, SRSF9, TCERG1, HSPA8, HDAC11, POP1, MLLT1, VIT, HSPB8, AVEN, MAPK4, NASP, SLC39A10, EMC8, ENG, CHAF1A, DOK4, DLX1, WDHD1, RBM14, EFCAB7, MRTO4, PIK3CD, UBTF, FPGS, ATP2B1, LAMC1, BRIX1, PYGM, WDR75, SOX13, GALE, TIPIN, UTP20, TSPO, YDJC, SNRNP70, AAMP, BANF1, CRISPLD2, STX2, PACSIN2, DDX54, DSCC1, PFKFB3, CPNE8, ARHGAP20, SOX11, RRM2, MRE11, ALMS1, MAP4, GDF15, TTC12, PLA2G3, UMPS, ARMC7, SNX9, PARL, HEATR1, BBC3, SCARA5, COL5A1, UBA52, BTBD17, GNAZ, RMI2, DDIT4L, PNPO, PRPF4, S100A10, CTSC, HRK, DEK, S100A13, CACNA1A, TRIM28, LYRM7, TM4SF1, CDCA2, ARRB1, ST6GALNAC5, TMEM35A, S100A4, FILIP1, GSTT2, H1-4, DNAJC11, ATAD5, GRIN2B, PCNX3, NES, SAMD4A, TCIRG1, KEAP1, GALNT7, OTUD6B, OXR1, FEM1A, SECISBP2, SLC15A3, GABRA3, RPS26, RPA1, ITGA4, PTBP1, NAE1, FRMD3, SIMC1, ANKRD37, COL18A1, NOP16, LYSMD2, NELFE, FIGN, ARHGAP29, DUSP22, BLM, DACH1, GNE, SLC43A3, ETS2, DNAJA2, CGAS, DLAT, SYT6, FANCE, SH3PXD2B, SP1, BPIFC, CAVIN1, NPTX1, DNAJC8, COL26A1, PSMB3, SALL1, CFAP45, ARF3, LSM3, ANKRD54, NFKBIB, SLC41A2, TMEM14C, PRDX1, EEIG2, H1-3, H2BC12, FAM117A, DNALI1, TATDN2, MFRP, NAA10, ORC2, KCNC1, TRIM71, AUNIP, PCP4L1, PIMREG, TMEM278, MRTFA, CACNG5, ADK, CD248, SLC1A5, RAB3D, RAD1, PDHB, MAP2K2, CCT6A, XPNPEP3, ARPC5L, BIK, ACAT2, CAVIN3, HDAC9, TUBA1B, H2AC11, UBASH3B, PTMA, NUP155, PITPNM1, PDCD11, HPS6, RAD23A, CPQ, CCDC124, SMUG1, SLC12A7, FZD5, ACSL5, KMT5C, EIF2S1, CTDSPL, RPS19, MXRA8, UNG, NCBP1, METTL1, IDH2, PFDN4, SLC25A1, SOD3, RNF145, GGCT, TRMU, FASTKD2, PA2G4, JCAD, MYADM, PLEC, SERTAD3, SNRNP35, NCAPG2, BMS1, YWHAQ, DPF3, GPER1, TCF3, TCF19, CNPY1, PYCR2, DIPK1B, GLIPR2, DNASE1, C1QTNF12, CTU2, MGAT5, CREB3L1, DHRS13, AGPAT2, SLC16A1, RACGAP1, SCN1B, LRRC8C, EIF3D, SLC16A13, PRMT7, MTFP1, NOC2L, TYMP, NIBAN1, TPM4, DUSP9, CACNA1H, PRKCZ, HNRNPAB, BYSL, SORCS2, AP1S1, COBLL1, CLSPN, DTL, RAB11FIP1, SORBS1, SDR42E1, TUBE1, CAMK2B, NAAA, CITED1, FAM167A, RPLP0, OAZ3, TXNRD2, DESI1, SHISA3, HILPDA, GAMT, SLC20A1, SLC29A1, PMP22, ATP13A3, GMNN, FAM43A, PCLAF, ING5, RAD21, WDR89, TIPARP, USP1, HK2, MCRIP2, TMEM41A, CD34, ULBP1, DCAF13, ANGPT2, PCNA, MAK16, HARBI1, FBXO34, PET117, CSGALNACT1, TAGAP, CADPS2, RPS25, PSME3, EIF4A1, MRPL18, TAGLN2, PDGFA, PTGFRN, ADAMTS15, PRRG3, PARVB, NUDT4, SLC38A1, TTLL3, GSPT1, TCOF1, ERCC2, RPA3, NUP93, LRRN3, ADAM12, IFFO2, RFC3, ADSL, MYO18A, NAMPT, CARHSP1, SELENOI, ANP32E, SHISA8, NDUFB7, WDR38, SLC38A2, ZCCHC12, GPANK1, PEG10, STARD6, ACTR3B, EXOSC2, DES, NPRL3, RCC2, RPS9, KAT2A, LTO1, E2F2, AP1AR, CENPV, NT5DC2, RBMX2, RPS11, MSH2, FSTL1, STXBP1, PF4, CACNG6, ARID4A, BOLA3, COL4A2, SSNA1, NOP56, SPICE1, ESM1, POLRMT, GRIN2A, PABPC1, DKK3, THADA, RCC1L, EIF3B, REXO4, NR6A1, MYBL2, REPS2, SETDB1, EGLN3, ATP1B1, SNTA1, RBMXL1, ST6GALNAC2, HIVEP3, RHEBL1, RBL1, JPT1, STC2, THRSP, KCNJ10, B3GNT2, WNT7A, PLPP2, UTP23, WDFY1, GPN1, PRKCE, BORCS5, POU2AF3, RSRC1, CPLX2, MYO1C, AIMP1, DNAAF2, PNPLA3, SLC6A6, RARS1, FBXL19, CHRAC1, POLR1C, INTS5, STK38L, VWA1, SERBP1, TTC39A, PAK1, GSS, IRF7, ADGRE5, BLVRB, CENPM, SEPTIN10, REXO1, PSMB1, GTPBP1, BRIP1, DQX1, PROX1, PEX5L, RPF2, POLR1A, RAD54B, CRPPA, SUV39H2, ITGA9, JOSD1, HEATR3, ATF6B, OLFML2B, RPL6, NEDD8, MTCH1, DNA2, DND1, CALM2, PALMD, TUBA1A, TWNK, CPLX1, PUM3, PTK2, FANCA, CEP72, CD93, GAR1, EHD4, NIFK, METTL22, KHSRP, CDH13, RFC2, CYP2U1, SAMD11, TPSG1, DSC2, DDX47, LSG1, CENPW, MRPL13, MAP7D2, PDE9A, AKAP12, UTP18, QTRT1, BCL6B, UQCR11, DDX11, PKP2, LRRC8B, CSE1L, RECQL4, RAB3B, TCAIM, POLR2E, SPAG7, CCDC40, DAZAP2, ZBED4, LSM11, NGDN, IL17RC, GCSH, TAFA4, DHH, PGD, PARM1, NHSL2, HID1, NOL7, TGFBR2, DROSHA, CCND1, RAD9A, TMED1, ESPL1, ORC6, MCM6, EMC6, EIF2B2, ANP32B, DNAL4, SLC16A3, CHCHD4, RHOU, WDR5B, HMMR, LPGAT1, ZCCHC10, DPY30, NDUFB9, OLFML3, PTGFR, VIL1, PYCR3, NOP10, SNU13, SPC24, CDC45, MOXD1, ECM1, TAMALIN, ELAVL3, DCTPP1, KIF18A, KLF6, EHD1, TIMCC, TFRC, PUS7L, ACSS2, PER1, AKAP1, KCNK5, EXOSC6, DHRS2, RNF169, EIF3G, MRI1, TMA16, VEGFA, SLC19A1, E2F1, LSM4, S100PBP, STC1, MLST8, POLDIP3, MRPS30, SMPDL3B, SOX1, ADORA1, PRDM1, HSP90AA1, SYT7, SH3PXD2A, RFX1, DHX37, MAP4K3, CORO1C, RGL1, NUP85, CCT7, CDC42EP2, FAM124A, PPA2, SEPTIN3, PPP6R3, GET4, PKM, ATP6V1G1, ABCC1, RAB26, AGPAT5, LRRC9, AK4, SYF2, BST2, C1QTNF5, SPTAN1, TFDP2, CIMIP2A, RIMKLA, SREBF2, LDB3, CHRM3, INIP, MAP6, ST3GAL5, ATIC, VAV2, EIF1AD, SLC25A37, CETN2, FASN, TRIM27, TONSL, CACNA1C, SLC52A2, KAT14, PIK3CG, CYB5R4, MCM4, RGS3, TNNT1, LAMB1, CNIH3, STING1, NAA25, CAMK1D, NSMCE3, GPN3, DLX2, CEP57L1, ABI3BP, TPPP3, PXYLP1, TUBB4B, CYRIB, GABRA2, YBX3, RAE1, SMTN, CAVIN2, PSMD7, GPR62, TMEM37, LMO1, NR5A2, LPL, CELSR2, MRPL40, YWHAH, ADAM19, PLK3, PSMC3IP, CNOT3, INCENP, KIF20B, ILF2, NOP58, FZD10, POLR1E, SNRPG, TXN2, APEX1, LRATD2, PLVAP, LMTK1, SDC1, UCHL5, RAD18, RNF157, ATP5F1E, MMS22L, SIX3, PGF, RPAP3, SIRAL2, FABP5, PRMT3, MICAL2, GALNT16, NHP2, MYH10, MAML3, CCT5, EPHB2, SUB1, COL28A1, IFITM2, TICAM2, CEP83, PBK, SYNJ2, ARK2C, LY75, ELOVL1, EPS8L1, ADGRL1, BAZ1A, SNRPD2, FKBP1A, DLG4, HSPD1, RUVBL1, DEPTOR, CEBPA, NEURL1B, SGSM1, BAZ1B, SKP2, HNRNPD, PPP1R3B, UNC5B, RABL6, POLK, PDZRN4, POC1B, UBE2O, PRPF40B, MRPL19, NOP14, UTP11, NUDT3, CFDP1, PRR13, LAMA4, ADA, NDUFA12, ARMC1, MCM3, SLA2, HPRT1, PRKACA, MRPL23, NOP2, DYNLT4, SPRED2, SLF1, SGPP2, FBLIM1, CEP112, FAM219B, MOB3B, NOM1, TESC, USP10, VIM, FRA10AC1, KCNA2, RUNDC3A, INPP5J, SRFBP1, ABT1, SIN3A, SCAP, CHN2, CDKN1A, NUAK2, EBNA1BP2, NUP88, DPH5, DNAJC21, CAMTA1, PRKCB, TNFSF9, UTP4, RRP7A, ABTB3, PDE4B, KLHDC7A, GCAT, STIP1, DTWD1, FIGNL1, PAK6, POLR3G, MINDY4, TLE4, NRARP, FMC1, SCAF11, CDC6, RIMS4, MAP9, GFOD1, AMOTL1, RBFA, SAMD1, MOGS, MTFR1L, POLH, DDX18, ANXA3, DGUOK, DUSP2, POLA2, KPNA4, FAM135B, GADL1, YAF2, LGI2, RAI14, NDUFA10, FBN1, COX6B2, MRM3, SFT2D3, FAM193B, NDUFAF6, NOLC1, EYA3, PEX14, LARP4, TXNL1, PNMA8A, VARS1, RAD51AP1, LINGO3, MAP1B, HTR3A, PFDN6, FBN2, ARRDC3, CERKL, LMNB1, MAP7D1, ATAD2, USP5, KHDRBS3, CLK3, IFT57, GRM3, KCNC3, CPNE7, NDRG3, FKBP4, FASTK, PIN1, ZBTB12, PNO1, GAP43, POLR2C, RANBP1, CCDC9, PIEZO1

Column: Table_2.XLSX-Venn_4E-Unnamed_3
Genes (431): PRR5, TOMM70, RTN3, XPO6, IPMK, RPP30, KLHL13, RCOR2, RNPEP, KIF26A, MAPK8IP1, SLC35E4, CDCA5, LRRC59, DPM3, PPM1G, MTMR11, ASB4, UTP3, PSMD8, SF3A2, NOMO1, DNAJC2, CAMK2N2, TUBGCP3, SKIC8, RAD23A, ACLY, TXNDC17, SF3B2, PFDN5, POLR2G, SNRPD1, ALAD, MRPS34, MRPL36, DHX15, PRKAR2B, TNC, SLC16A2, ARL10, L3MBTL2, YTHDF3, NOB1, POLD3, POLR2F, LIX1, TOPBP1, GNG2, GOLPH3, COPS6, NME4, POLD2, IQGAP1, HYOU1, TRIP6, SMARCB1, ADORA2A, FOXRED2, HSPA14, PPP2R5D, LIG1, PCBP4, SMARCD1, CDC37, FUBP1, NAP1L4, MAGI3, GPX1, RAD21, DAZAP1, TTC33, PLAUR, PHF5A, RBM24, ARMC8, XRCC6, GABRB3, CCDC136, UBQLN4, COPS7B, HLX, PYCR2, TUBB, CPSF1, MCM2, SUMO1, DNM1L, EXOSC1, CRIP1, TMSB10, STK3, RPL32, BIRC5, IGSF9, MRPS5, DKC1, LDLR, NUCLEOLIN, EXOSC9, HIRIP3, RPL41, TRIM45, DDX39A, RBM8A, PCBP3, USP36, PPP2R1A, EXO1, BOP1, PRPS1, SNRPB2, PSRC1, MICAL1, GNG11, PPP5C, RNPS1, METAP1, GRWD1, MCM10, RRM1, TRUB1, TMOD2, MSH6, UBE2M, DPH2, KCNIP1, PPM1D, AAAS, EDC3, EFTUD2, RNF10, MEA1, UTP6, ILF3, SHMT1, PPP1R8, SLC25A10, CBX6, PPME1, UHRF1, TCF20, PPID, CRELD2, ADCK5, TIMELESS, LSM2, EXOSC10, TIMM44, MPG, EIF4A3, EXOSC4, ASPHD2, MCM5, MAPK3, TELO2, PSMA1, RPS19BP1, RFC4, HSPH1, MBD3, CADPS, MFAP2, NUP188, RNF168, LAP3, NOC4L, SSB, ALG10B, TAGLN3, ZMYND19, MYBBP1A, NLE1, MAGOH, ATP5F1C, RAE1, MEST, CDK2AP2, HELLS, LAGE3, ADPRH, KIF22, EIF3L, BAG1, LRP8, SSRP1, MGAT4B, PDAP1, ISOC1, PSMD2, PRELID2, SMN1, DDX23, ABCB6, PSMG3, TBC1D1, GART, PAICS, FXR2, LRRC7, PPIE, EIF5A, DHFR, HOMER2, KARS1, RRP9, GTF3A, NRXN2, RSRC2, CDC20, EGFL7, H2AX, COL4A1, UBE2Z, VPS72, PRKRIP1, SMS, NCS1, SMPD3, RBM22, CCNA2, ENY2, ACAT1, RLF, DNMT1, RBBP7, PANK4, LYAR, PPARGC1B, MRPL12, WWC1, SAC3D1, OLFM2, G3BP2, PDCD7, TBC1D16, PRIM1, ARL6IP4, MRPL17, STRAP, TXNL4A, NKIRAS2, ORC5, DBI, CCT8, SENP1, EXOSC7, GTF2E2, TYW5, PSMA7, ZSWIM3, ALDH1L1, CCT3, NUDT1, IMPDH1, RPL13A, CENPH, TP53, SNRPB, CENPL, MAP3K3, CYB5R3, RSL1D1, EFNB1, EIF3E, CDH4, RNASEK, AK1, DENR, RGS19, DRG1, MCM7, KIRREL1, DDX21, SQLE, ATP5F1D, ANKRD10, SART3, EIF4B, TRAP1, FTSJ3, UBAP2, LGALS1, NXT1, RGS16, CYC1, WDR43, CHCHD1, B4GALNT4, PTP4A3, PDLIM4, CCT2, GFUS, GPATCH3, NCAPH2, SAMHD1, SEMA5A, EIF2B3, PLXND1, NOL12, CHMP7, TUBB6, WDR46, DYRK3, WDR3, PDPN, DDX27, SIRPA, COPG2, DIS3, CCNE2, EMD, RNASEH2C, NPLOC4, PPHLN1, TIMM13, LUC7L, IER5, AHCTF1, TMEM178A, ARL4C, SMARCA4, ISG20L2, STARD4, QTRT1, CXCR4, PPP1R7, PTCD2, PLK1, HRAS, RPL22, VASH2, NIP7, MIER2, MRPL11, ATAD3A, MARK1, SDAD1, PRKAA1, GPATCH4, CDT1, APRT, AURKA, EXOSC5, SRP68, LMNA, NUDCD1, RFC1, CASD1, PLXNB2, RPS27L, TALDO1, USP39, TMEM132A, RUVBL2, ZIC2, RAB3D, SRM, BCCIP, NPM1, NWD1, ARX, CLNS1A, ATP5ME, MRPL38, SAMM50, TTC27, MFNG, CACNG4, RPL8, S100A16, FASTKD4, NUP50, BZW1, FKBP3, STK32C, CTPS1, ANKRD6, FNDC4, BEX2, TWF1, MRPL54, KPNA3, ARPC4, TOMM7, POLD1, C1QBP, EIF4G1, ILKAP, TRAPPC1, ACOT7, SMYD5, WDR70, CDC34, RIF1, PPAN, ANXA6, LARP7, SUPV3L1, TEX10, MXRA7, MTDH, RAP2C, ELAVL2, TTF2, CISD1, RACGAP1, KLHDC2, DUT, PPP1CA, PPA1, MRPL30, IGFBP2, RND1, USP15, GADD45GIP1, MPP7, ABCF2, RNF126, EXOSC8, MED4, NUP160, PYCR3, USP12, WDR36, PELP1, DDX56, KCNG1, JMJD6, RASL11B, KCNJ12
